Paper: PMC4134249
Gene lists read by software from the paper's tables and supplementary files (Rummagene). Names were converted to human gene symbols, whatever the organism studied; row order is not kept.

Column: pone.0104979.s002.doc-0-Gene_HGNC_ID
Caption: **Table S2**  NCBI RefSeq ID of mRNA transcript used for annotation of genetic variants. (DOC)  Click here for additional data file
Genes (23): ABL1, AKT1, ALK, APC, ATM, BRAF, CDH1, CDKN2A, CSF1R, CTNNB1, EGFR, ERBB2, ERBB4, FBXW7, FGFR1, FGFR2, FGFR3, FLT3, HNF1A, HRAS, IDH1, JAK2, JAK3

Column: pone.0104979.s002.doc-0-Gene_HGNC_ID_1
Caption: **Table S2**  NCBI RefSeq ID of mRNA transcript used for annotation of genetic variants. (DOC)  Click here for additional data file
Genes (21): KIT, KRAS, MET, MLH1, MPL, NOTCH1, NPM1, NRAS, PDGFRA, PIK3CA, PTEN, PTPN11, RB1, RET, SMAD4, SMARCB1, SMO, SRC, STK11, TP53, VHL
